Paper: PMC13791465
Gene lists read by software from the paper's tables and supplementary files (Rummagene). Names were converted to human gene symbols, whatever the organism studied; row order is not kept.

Column: RA-OLF-D6RA05909K-s001.pdf-3-Target; RA-OLF-D6RA05909K-s001.pdf-4-Target; RA-OLF-D6RA05909K-s001.pdf-5-Target
Genes (7): IL6 MITF TRPV1 ELANE MMP1 COL1A1 AQP3

Column: RA-OLF-D6RA05909K-s001.pdf-6-ELANE
Genes (6): TRPV1 MITF IL6 AQP3 MMP1 COL1A1

Column: RA-OLF-D6RA05909K-s001.pdf-7-COL1A1
Genes (5): MMP1 IL6 AQP3 MITF TRPV1
